Source: Rummagene, which extracts columns of genes from supplementary tables. Genes are given as human symbols even where the study used another organism, and not in the table's order.

Genes (696): AAK1 ABL1 ACACA ACD ACO1 ACP1 ACVR2A ACVR2B ADAM17 ADD1 AGO2 AKAP12 AKT1 AKT2 AKT3 ALDH1A1 ALK ANAPC1 AP2M1 AR ARHGAP24 ARHGAP25 ARHGAP35 ARHGAP8 ARHGDIA ARHGEF2 ARHGEF7 ARMC10 ARNT ATF2 ATF4 ATF6 ATG4B ATM ATP2A2 ATR AURKA AURKB AXL BAD BAZ1B BCKDK BCR BECN1 BLK BLVRA BMPR1A BMPR1B BMPR2 BMX BRAF BRSK1 BRSK2 BTK BUB1 CABLES1 CAMK1 CAMK1D CAMK1G CAMK2A CAMK2B CAMK2D CAMK2G CAMK4 CAMKK1 CAMKK2 CAP1 CARD11 CAST CAV2 CBL CCDC88A CCNO CDC20 CDC25C CDC7 CDCA5 CDK1 CDK10 CDK11B CDK12 CDK13 CDK14 CDK16 CDK17 CDK18 CDK19 CDK2 CDK20 CDK3 CDK4 CDK5 CDK5R1 CDK6 CDK7 CDK8 CDK9 CDKL1 CDKL5 CDKN1A CDX2 CEBPA CEBPB CEBPD CEP55 CERS4 CHEK1 CHEK2 CHKB CHUK CLK1 CLK2 CLK3 CLK4 CRK CRKL CRYAB CSF1R CSF2RB CSK CSNK1E CSNK1G1 CSNK1G3 CSNK2A1 CSNK2A2 CSNK2B CTCF CTNNB1 CTPS2 CYBA CYLD CYSLTR1 DAP DAPK1 DAPK2 DAPK3 DAXX DDR1 DDR2 DEF6 DHCR7 DLC1 DMTF1 DNMT1 DSTYK DUSP16 DUSP4 DUSP6 DUSP7 DUSP8 DYRK1A DYRK1B DYRK2 DYRK3 DYRK4 E2F1 E2F2 E2F3 E2F4 ECT2 EDNRA EEF2K EGFR EGLN1 EGR1 EIF2AK2 EIF4B EIF4EBP1 EIF4G1 ELK1 ENSA EP300 EPAS1 EPHA1 EPHA2 EPHA3 EPHA4 EPHA5 EPHA6 EPHA7 EPHA8 EPHB1 EPHB2 EPHB3 EPHB4 ERBB2 ERBB4 ERG ERRFI1 ESPL1 ESR1 ESR2 ETS1 ETS2 ETV4 ETV6 FAM20C FBXO4 FER FERMT3 FES FGFR1 FGFR2 FGFR3 FGFR4 FGR FLCN FLI1 FLT3 FOS FOSL1 FOXA1 FOXL2 FOXM1 FOXO1 FOXO3 FOXO4 FRK FXYD1 FYN FZR1 G6PD GAB2 GAK GATA1 GATA2 GATA3 GCK GJA1 GLI1 GLI2 GRK1 GRK2 GRK3 GRK4 GRK5 GRK6 GRK7 GSK3A GSK3B GSTP1 GTF2F1 GYS1 HASPIN HCK HDAC1 HDAC2 HDAC3 HDAC4 HES1 HIC1 HIF1A HIPK1 HIPK2 HIPK3 HIPK4 HNF1A HNF4A HNRNPA1 HNRNPK HSF1 HSP90AB1 HSPB1 HUNK IFITM3 IGF1R IKBKB IKBKE ILK INSR INSRR IQGAP1 IRAK1 IRAK4 IRF1 IRF6 IRS1 IRS2 ITGA4 ITK ITPKB JAK1 JAK2 JAK3 JUN JUND KCNQ1 KHSRP KIF18A KIF22 KIF4A KIT KPNA4 KSR1 LATS1 LATS2 LCK LCP1 LDHA LIMK1 LIMK2 LIPE LMNA LMTK2 LRP6 LRRC8A LRRK2 LTK LYN MAD2L1 MAD2L1BP MAF1 MAK MAP2K1 MAP2K2 MAP2K3 MAP2K4 MAP2K6 MAP2K7 MAP3K1 MAP3K13 MAP3K14 MAP3K15 MAP3K2 MAP3K3 MAP3K5 MAP3K7 MAP3K8 MAP4 MAP4K1 MAPK1 MAPK10 MAPK11 MAPK13 MAPK14 MAPK15 MAPK3 MAPK4 MAPK6 MAPK7 MAPK8 MAPK9 MAPKAPK2 MAPKAPK3 MAPKAPK5 MARK1 MARK2 MARK3 MARK4 MAST2 MASTL MATK MCM2 MCM4 MCOLN1 MDM2 ME1 MECP2 MEF2D MEFV MELK MERTK MET MITF MKNK2 MOB1A MOK MORC2 MOS MST1R MTOR MUSK MVD MYB MYC MYCN MYL12A MYLK4 MYO3A MYO3B NADK NAMPT NANOG NBN NCF1 NDUFV3 NEDD4L NEK1 NEK10 NEK11 NEK2 NEK3 NEK4 NEK5 NEK6 NEK7 NEK8 NEK9 NF2 NFATC1 NFATC2 NFATC2IP NFE2L2 NFIA NFIB NFIC NFIX NFKB1 NFYA NLK NME1 NOS3 NOTCH1 NPM1 NR2F2 NR3C1 NR5A1 NRBF2 NTRK1 NTRK2 NTRK3 NUAK1 NUAK2 OSBP OTUD5 OXSR1 PAK1 PAK2 PAK3 PAK4 PAK5 PAK6 PANK4 PARP1 PASK PAX6 PAX8 PBK PDE3A PDE4D PDE8A PDGFRA PDGFRB PDHA1 PDK1 PDK3 PDK4 PDPK1 PFKFB3 PFKL PFKP PGAM1 PGR PHKG1 PHKG2 PIK3C3 PIK3CA PIK3R1 PIM1 PIM2 PIM3 PINK1 PITPNC1 PKD2 PKMYT1 PKN1 PKN2 PKN3 PKP1 PLA2G4A PLCG1 PLEK PLK1 PLK2 PLK3 PLK4 POLM PPARA PPARG PPM1D PPME1 PPP1CA PPP1R12A PPP1R1A PPP2R5A PPP2R5D PRC1 PRDX1 PRDX6 PRKAA1 PRKAA2 PRKAB1 PRKACA PRKACB PRKACG PRKAG1 PRKAG2 PRKAG3 PRKAR2B PRKCA PRKCB PRKCD PRKCE PRKCG PRKCH PRKCQ PRKCZ PRKD1 PRKD2 PRKD3 PRKDC PRKG1 PRKG2 PRKX PRPS1 PSEN1 PSMD11 PSMD2 PTEN PTGES3 PTK2 PTK2B PTK6 PTP4A3 PTPN11 PTPN6 PTPN7 PTPRA PTPRG PTS PXN RAB7A RAF1 RAP1GAP RARA RB1 RBBP8 RCAN1 RELA REM1 RET RFX5 RIF1 RIPK1 RIPK2 RIPK3 RNMT ROCK1 ROCK2 ROS1 RPS3 RPS6 RPS6KA1 RPS6KA2 RPS6KA3 RPS6KA4 RPS6KA5 RPS6KA6 RPS6KB1 RPS6KB2 RPTOR RRN3 RTKN RUNX1 RUNX2 RUNX3 RXRA S100A9 SATB1 SETMAR SGK1 SGK2 SGK3 SHC1 SIAH2 SIK2 SIK3 SIRT1 SIRT2 SLC12A2 SLC2A1 SLC39A7 SLC43A2 SLC9A1 SLK SMAD1 SMAD2 SMAD3 SMG1 SNAI1 SNAI2 SNRK SOX10 SOX2 SOX9 SP1 SP3 SPI1 SRC SREBF1 SREBF2 SRF SRMS SRPK1 SRPK2 SRPK3 SSH1 STARD10 STAT1 STAT3 STAT4 STAT5A STAT6 STIM1 STK11 STK11IP STK16 STK17A STK24 STK3 STK33 STK38 STK38L STK39 STK4 STMN1 STX1A SYK TBK1 TBXA2R TEC TEK TESK1 TFAP2A TFAP2C TFE3 TFEB TGFB1I1 TGFBR1 TGFBR2 TKT TLK1 TLK2 TNIK TNK1 TNK2 TNNI3K TOP2A TP53 TP53BP1 TP63 TPD52 TPI1 TPX2 TRAF2 TRIM28 TRPM7 TSC2 TSSK2 TTBK1 TTBK2 TTC3 TTK TWIST1 TXK TYK2 TYRO3 UBE2I UBE2J1 UFL1 UHMK1 ULK1 ULK2 ULK3 UNG USF1 USF2 USP1 USP20 USP9X UVRAG VAMP8 VDR VIM VRK1 VRK2 WEE1 WNK1 WNK3 WNK4 WWTR1 XRN2 YAP1 YES1 YWHAZ ZAP70
Column: 44320_2025_160_MOESM4_ESM.xlsx-Estimated_activities-Gene_name; 44320_2025_160_MOESM4_ESM.xlsx-Deregulated_Proteins-Gene_name

Paper: PMC12672659
